Paper: PMC3722555
Gene lists read by software from the paper's tables and supplementary files (Rummagene). Names were converted to human gene symbols, whatever the organism studied; row order is not kept.

Column: fimmu-04-00207.nxml--Gene
Caption: and IFNG were also decreased, but these alterations did not reach statistical significance (Table **4**)  Relative expression of the examined genes with no statistical significance between patients at diagnosis (n 30) and at remission (n 23) of the diseaseTNFRSF6/FASPDL2/PDCD1LG2IL2TNFAIFNGIL1BCD4
Genes (5): CD4, IL1B, TNF, IFNG, IL2
